Paper: PMC12618694
Source: Rummagene, which extracts columns of genes from supplementary tables. Genes are given as human symbols even where the study used another organism, and not in the table's order.

Column: 43856_2025_Article_1208.nxml-Table_1-Unnamed_0
Genes (7): G6PD, MMACHC, PAH, ACADS, OCA2, OTOF, HBB

Column: 43856_2025_1208_MOESM1_ESM.pdf-0-Unnamed_0
Genes (6): ATP7B, MMACHC, MMUT, PAH, SLC22A5, SLC25A13
